Paper: PMC10169359 (part 2 of 2)
Gene lists read by software from the paper's tables and supplementary files (Rummagene). Names were converted to human gene symbols, whatever the organism studied; row order is not kept.

Column: 13058_2023_1653_MOESM1_ESM.xlsx-Table_S9-Unnamed_1
Genes (2314): SNAP23, RBFA, ACVR2B, CCDC86, TNS2, TOP2A, QSOX1, ATAD2, DHX29, PPFIBP2, ZNF763, NUDT12, ERLIN2, PSMD11, PCF11, NCLN, LANCL1, SLC17A5, H1-5, ATG2B, ARL6IP5, DUSP2, IGBP1, HPN, TAF4B, ACP6, HSF1, IL15RA, AK3, APBA2, ZNF410, MIDEAS, AMT, CRYL1, DRC12, ATAD3A, RETREG3, GBP5, C1RL, SRPK1, TRAPPC10, IFFO2, H3C2, GHDC, CYTH1, QDPR, HUWE1, ZNF230, HGS, KIF23, DCBLD2, HEBP1, MTF1, TMEM260, PDE8B, BMP2, RNF168, CFAP53, ZNF20, FAM149A, P2RY10, RALY, PARP12, GJC3, SUSD6, DHRS4L2, ARV1, ZNF607, EFL1, WDR86, ADM, RYBP, ZNF234, LHX6, N4BP2L2, FOXO6, ADD3, PLXNA2, PANK2, CACNA1H, FAM20A, NPAS1, MICAL3, BUB1B, TRIM25, DEPDC1B, ATG9A, PIR, CENPL, MRGBP, ENDOD1, OSGEP, ANKRD27, SYNPO2, TMEM63C, GINS2, INTS6, GPRIN3, SPATA2, CHST4, NAPA, DNMT1, CCDC122, CDKN2A, PDZRN3, KIF20A, ZMYM5, KCTD15, TTC14, NUFIP2, TYW1B, ZNF875, AGO2, VWA5A, CCDC30, CENPM, DENND6A, SUCLG2, THOP1, KLRG2, SUB1, DNAL1, PLB1, INCA1, FEN1, USP36, DOC2A, NCOA3, AGAP2, SEMA4D, TRIM13, RBKS, RPL17, ANAPC7, CRAT, TOR1AIP1, FANCD2, RUMY1, ZNF395, VEPH1, ATP6V0D2, LTO1, HOXD9, CHAF1B, SLMAP, STAT5A, DORIP1, PXMP4, FASTKD4, CD38, PUF60, RAB40A, CXCL9, NEMF, YWHAG, RALGAPB, PTPN18, MROH6, GPATCH1, SPCS1, FBXO15, MARCHF8, FAM185A, ACOT2, MVK, TCP11L1, ZNF732, FAM114A2, PCED1B, ZNFX1, TRIB3, NAAA, SLC41A1, ITGB7, CLIP4, CD247, ELP6, TC2N, NEURL1B, SERPINB1, QRICH1, ELF1, TRPC4AP, CACNB2, JRK, UQCC6, ORAI3, CDH24, NIP7, MYO5A, PRPF39, GTF2E1, CDK2, FBN2, PROX2, CD300E, DERL1, PHOSPHO2, CPPED1, COG3, CAD, EFCAB11, TMC4, ZNF69, GIPR, TRMT6, EXOC6, STIP1, BLCAP, SLC25A27, SF3B3, CASD1, ZDHHC2, RAPGEF4, ADAM9, CAMK1D, NLRX1, IFT43, ANKRD13B, PKP1, HELLS, CDT1, PLAGL2, CMTM6, DTYMK, RPRD1B, SELE, PITPNB, POLH, MOK, DIS3, PRICKLE2, TMEM106A, PTGR3, PARD3B, ANKLE2, PRKAR2A, CDC7, ETFDH, CACNA1F, FRK, KLHL25, RPS6KA5, ARSG, GPCPD1, SLC5A9, PDE3B, VWA8, LYSET, PCYT1A, DSCC1, SLC25A37, ARPC5L, HAL, KIF4A, C3orf62, HASPIN, ACAT1, ARHGEF26, SPATA6L, PTGER2, DCTN6, CREBRF, SPC25, MOCS3, TTC6, FBXL18, FBXO4, POLA1, LYSMD4, GJC1, MANBA, MCM2, FIGNL1, RHBDD3, MPV17L, FCHO2, DNAJC11, PIERCE1, SCNN1B, PLXND1, NUP153, PPP4R3A, ZNF600, ZNF563, ZNF284, MCM4, MLH1, SMC1A, KLHL41, STK32B, SAMD15, SLC27A2, TSTD1, MPDU1, OAS1, UTP20, PACC1, SPATA6, PIH1D2, PPP3CC, MRPS31, TF, KCNRG, TMEM178A, TAF4, SMARCD3, CCDC125, CACNA2D2, TTC12, OASL, CSF1, KLHL13, LMX1B, CDCA8, CDC20, MX1, NUP85, PARPBP, MAGI2, SESN3, APOL1, ZNF749, UBE2V1, BAIAP3, CFAP92, MACROD2, RAB17, H2BC11, HSPBP1, PLGRKT, ADAM28, MIA2, PPP1R3E, KIF11, GMPR2, CHAD, KCTD6, TUBA1C, PCBP4, KLHL5, CCDC13, DENND4C, MATN2, AASS, CRACDL, RANBP6, BATF2, SEPTIN10, LRRFIP2, TRAPPC6B, ETAA1, NOL9, ALG13, DDHD2, GLRX, PBRM1, MLH3, HLCS, MLANA, NIPSNAP3B, NUBPL, SDR42E2, BCAN, SUV39H1, ABHD18, HMCES, PXN, GNE, CDC37L1, EFCC1, NDUFAF5, SNCA, PDCD11, ABCC1, GNLY, TASOR, NCR3LG1, DNAJC19, VAMP4, CCNB1, MED4, STMN1, TCFL5, ACOT4, RARRES1, CA11, ACOT8, CCDC28A, PIGH, CHEK1, ZNF579, HELZ2, KBTBD3, OIP5, TIFA, TRAK1, TEX264, PTTG1, MEGF9, TRIP13, SPAG5, GAD1, CCNB2, MINDY1, ABCD1, CUL4A, FBXL6, NEK10, TOP6BL, FGFR1, HERC3, ZNF33A, VSIG8, ETV5, DHRS1, LZTFL1, METTL25B, WDR25, SLC38A11, NOC2L, ABHD5, HM13, PRKAR1B, MAP2K5, HERC6, YWHAZ, EIF3B, CHDH, BAZ2B, CEP55, ZNF778, ACAA1, DDX17, FANCA, ENTPD4, TAF2, TRIP11, PITPNC1, ERAL1, TNFSF13, SMIM14, TSNAX, SEC14L2, KIF2C, MOAP1, SETMAR, ACTR8, ZNF335, PHYHD1, IL4I1, TSTD3P, LPIN2, GPALPP1, CENPU, DCP1B, SLC19A2, ZNF506, MFSD6, RIBC1, PTPRM, BTG1, MTCL2, APEH, TTC39C, ADARB1, ZNF493, CHD6, SEMA6D, OSR2, ZDHHC13, SVIP, KANSL2, ASPM, ARMCX5, EXD2, SDHAF4, HAUS5, SPACA6, SBF1, SLC25A13, ITK, SLC26A3, DRAM1, RGS22, MRPL38, FGF10, PUS1, LIMD1, LACTB, NTPCR, STAG3, BPTF, MAST4, C2CD2, DHRS12, SAV1, SRM, TEDC2, PRDM15, LINS1, CYB5D2, COQ6, EXOG, CHEK2, SLC7A6OS, PCSK6, RUMY2, ERCC6L, CABYR, TRNT1, PIK3C2B, POR, NADK, ZFAND4, LRRN2, SLC19A1, PEG3, CEP126, TTLL5, LARGE1, GPR173, SERPINB6, CLK4, SETDB2, PSMD6, PDE6B, SDCBP2, SELL, HPCAL1, KCNJ8, MICU2, ALDOC, NPRL2, POFUT3, RNF125, ANKRD37, MGA, ASXL1, NBR1, PLA2R1, KCNJ10, HENMT1, CDK1, CAMK2N1, CDCA7, CLIP3, NEMP1, RAB11FIP1, CYP2R1, CEP85, BLM, HMBOX1, ZNF182, ZMYND8, ST3GAL6, FIRRM, TP53, CCNF, TTF2, FN3KRP, PHYH, CCNB3, TTI1, DDX19A, CFP, TRAF4, SERPINA11, SLC68A1, H2BC17, SPDL1, CENPE, STAU1, DCAF5, NEK3, TBC1D31, TXNRD1, SPART, EIF4EBP1, ORC6, ARHGEF6, CFAP57, PRKCE, PHF19, CCDC170, UBXN8, CLDN12, KIF14, HR, POM121C, NCOA5, IQCH, XPNPEP1, FAM120AOS, YIPF4, FPGT, CD46, C1orf159, GRM8, UXS1, CYBRD1, NOD1, CCM2, KLHDC1, TGIF1, GPC4, BLTP2, CS, IL17RB, PIBF1, INO80, MTERF3, BIRC5, FAM241A, UPF3A, ANGEL2, ZNF655, AFAP1L2, TCEAL4, MST1R, TMF1, YEATS2, NUDCD1, ZBTB37, HTATSF1, BZW2, FOXA1, SLC9A8, RPAIN, TNFRSF8, GPSM2, ZNF283, PYROXD1, SNX1, AIFM2, GLOD4, KNSTRN, DYNC2H1, PDRG1, ITPRIP, E2F1, VCAM1, LYPD3, ZKSCAN1, LRP8, KIAA1143, CPLX1, KIAA0040, CCNE2, UNC13D, NUDT6, CLASP1, CFAP70, SNCAIP, OLFM2, GNG12, CTSA, ZBTB39, CDKN3, ACSM3, BAG1, C6orf141, WBP4, GCN1, ABHD14B, MAP1A, SMPD3, TIMM8A, CCDC69, ZFP69B, TRIT1, NOSTRIN, ZNF839, FARP1, MRPS30, RPP14, GALC, MRPS5, PPP1R36, IQGAP3, EFCAB12, NCOR2, KIAA0825, OXSM, CD274, HACL1, MTIF3, ASH2L, SPEN, C5orf63, HIVEP1, BATF, UNKL, DCTD, CBX2, CENPA, ATP1B3, KIFC3, ELP2, EXOSC8, TONSL, MMD, DTWD2, BCL6, CDC25C, DIAPH1, PROB1, CFB, PTPN13, TMEM125, LBR, ZNF473, DLGAP5, SNAI1, POLE, SCRG1, CFAP52, TTC36, ZNF497, CCNP, PEDS1, SPTBN2, LMAN2L, NCAPH, ANKRD50, ZNF627, DEGS2, NDUFAF6, RAI14, CTDSPL, HIRA, SNRPA1, FFAR4, COMMD1, POP1, NT5DC1, CHN2, ULK2, STRIP1, SWSAP1, P4HTM, DHX38, BAG4, ARHGAP11A, CARS1, FYCO1, TRAM1L1, NEK5, DNAAF11, UBASH3A, MYO1B, LMNB2, MARK2, MUTYH, ELMO2, ELAPOR1, CCDC7, SLC6A4, PREPL, CA8, ALG11, SPATA17, ZNF445, RNASEH2B, VILL, TK1, CDC25A, XYLT1, GABRP, MX2, MBNL2, GPRASP3, VAC14, AMER1, SLC9D1, PFKP, TGS1, ZNF780A, KIF18A, SRD5A1, ARHGEF33, DCAF17, ZNF711, TNFAIP1, WDR19, GALNT7, NSUN2, PAK3, PNISR, CFAP44, M1AP, UBE2T, GBP4, SLC25A45, XPC, ARHGEF3, HOMER1, TNFRSF9, IGF2BP2, ZNF626, GPATCH2L, ZNF491, HES6, LNX2, ETFBKMT, TMEM164, ZNF518B, ANKRD26, GUF1, GPR37L1, ENOSF1, NCAPH2, SPIN2B, AFMID, RAB6B, OTULIN, ZNF844, ASF1B, CADM4, SLC25A26, H3C10, XBP1, E2F6, INTS10, BRD1, DDX51, C3orf18, ESRRG, ZMYND12, PGAM5, RAPGEF3, NDRG1, RMDN2, WDR70, ZBTB8A, ENPP5, XPO5, TTLL4, ZC3H6, IDO1, PRDM8, RBM6, CASP2, ARFGEF2, ABTB2, SLC7A6, POLD1, NANOS1, PRMT2IP, STK38, ARHGEF38, NT5E, EID3, BCAS4, LCK, RRP1B, TRMT10B, MATN3, XXYLT1, SLC38A12, ADGRG1, UCHL1, DNAJC28, MUC1, KNTC1, EDA2R, EMILIN2, MR1, NR5A2, TTK, UGDH, F5, PMFBP1, NCK2, KLF11, SUPT20H, CSNK2A3, LYAR, DNAH14, SLA2, N4BP1, CPNE2, ESR1, TSPAN11, ABCA3, IFI27, MID1, NAA25, AZI2, ZBED8, LUZP1, EFNA1, NHLRC3, EIF4A3, GORASP1, TBC1D5, COG6, MCEE, ABCA1, DNAI3, AMZ1, LIMCH1, PABPC4, DKC1, IGF2BP3, FASTKD1, BCL2L2, RMI2, HSP90AB1, P2RY12, ZNF441, TOMM20L, BKGD, TTPAL, RBM33, RECQL4, XRCC2, PTCH1, ZNF540, BAZ1B, ZNF219, DDIAS, FBXO25, MYB, EDN1, ADSS1, ZNF484, ZNF224, PON2, ATP6V1D, DNAAF1, FANCI, PLCD1, ACBD4, BCAP29, PRC1, ABCG2, RASSF6, ZNF490, FGFR2, METRNL, ZC2HC1C, CDH3, DNAJC9, MGME1, SPEF2, BTN2A1, ARHGEF39, ZNF594, GPD1L, GNAZ, PDE12, PLK4, ACSM1, NDUFB1, IL10, PLPP6, ESD, PEX7, ABLIM3, MIPOL1, PRR11, FAAH, FBXL20, CBR4, MDM2, GSAP, ACTR5, BTF3, TCEAL1, SLC31A2, CTSV, SPINDOC, DYNLRB2, BUB1, BACE2, ZNF843, HROB, DYNC2LI1, SPTLC2, FUOM, FRMD4B, NQO1, EHD4, RAE1, UBR7, SRC, SPNS2, ZSWIM6, B4GALT5, PPFIA1, SSBP3, VAMP2, C4A, PPP1R9A, ADGRA2, HIVEP2, RIPK3, B4GALNT1, IMPDH2, PHGDH, H2BC15, CETP, FANCB, AURKA, NICN1, WBP1L, NBEA, TCP10L, NT5C3B, STRADB, ZBTB7B, CIRBP, NCOA6, TBC1D2B, PPP2R2C, CDCA3, CENPF, H2AC11, NFIL3, TUBB1, SRSF5, MACROD1, H2AX, ZNF197, MST1, CYP4X1, MCM8, ACKR3, TMEM101, GIMAP5, RFXAP, MCM10, FAM114A1, LGALS9, CCDC77, DDX21, NUSAP1, FBXL3, VIPAS39, SP140, ZNF596, TAP1, CTNNB1, CCNH, RPTOR, RRM2, CRYZL1, UBR4, CDC25B, KIF1B, SLC1A1, GSDMB, STC1, MTMR10, ANKEF1, HSD17B1, SOCS6, PMM2, DLGAP4, SLC13A3, PTCHD4, ADAMDEC1, OSGEPL1, GOLPH3L, SLCO5A1, ENO3, ZBTB20, GPT2, HERC5, ZNF25, LTF, VIPR1, EDIL3, PDHA1, BUD23, MED25, RP9, NEXMIF, SLC14A2, TNNC1, EXOSC2, TMOD1, SMPDL3B, TBC1D7, UQCC5, ZNF787, MAP7, RACGAP1, STK35, FGGY, THSD4, NUDT18, WDR77, BICD1, CCDC191, SLCO4A1, NUP160, SPTBN4, ZNF860, CHKB, CDC6, NSFL1C, SUGT1, RDH16, KDM1A, CDON, LAMP3, PDZK1IP1, ICE2, NCAPG, SMS, TBC1D8, SP140L, C1orf21, CTSL, ZNF385D, SFMBT1, EYA2, CLCN5, ZNF181, NEK9, KHSRP, MYO10, SEMA7A, PSEN1, SORBS3, DRC3, CLSPN, ADAM19, JHY, GAPT, COBL, POLK, ARRDC4, RBM43, APEX2, RAB29, KIF21B, PPP1R3C, CDIN1, ADAMTSL3, MAP3K20, UQCC4, ZNF155, VPS36, TMEM132A, UBE3A, PKMYT1, SQLE, DICER1, C14orf93, TMED8, SLC22A15, COX6C, ELAC1, KBTBD7, NUMB, ZNF223, CCNG2, PSD3, RPLP1, ECHDC2, JPT1, KIF12, ZNF396, BOP1, CX3CL1, SSH1, CDKN1A, ATG14, MORN3, TET3, ANG, URB2, ZNF439, KPNA2, H2AC21, FUT8, GPRIN1, MYADM, SLC25A12, PWWP3B, PM20D2, FEM1A, SLC25A38, NFKB1, PTDSS1, NASP, ZNF529, XPOT, TMEM169, RPS10, NKRF, CAPN8, SLC44A4, BRD10, IFI44, TCF19, PLPBP, TRAM2, MAP2K4, ODR4, KIF7, RGP1, NKX3-1, MED11, CKAP2L, CNIH2, LOXL4, TPRG1, MAPKAPK5, PRRG4, SOS2, SPATA12, ATXN7L2, C12orf75, GNL3, LONRF2, CLN5, SRGAP3, LIAT1, COA3, CCDC150, ZNF514, CNOT1, EDEM3, SMARCC1, LAMB2, ZC3H12B, TNFRSF10C, SH2D2A, TMEM181, EPPK1, SLC26A11, SCPEP1, SUMF2, RAB5C, VSIG10L, PARP4, PCCB, KCTD18, CC2D2A, NCAPD2, GPR19, RBM38, ST8SIA6, NAT1, NQO2, POMK, ZFX, COG2, KLHDC8A, MTBP, ACOX2, DHX35, RAD54L2, TTC21A, PJVK, H2BC26, DALRD3, ZIK1, ZNF700, CACNA1D, MKRN2OS, SLC35H1, PLAT, FAM219A, CFAP157, TFAP2C, IFT88, SDSL, SGO1, ZNF658, RTL8B, RUNDC1, GDPD5, ZNF44, MTFR2, SESN1, SBSPON, CR1, EPS8, DNAI7, KCNS3, DNAH7, ATP2A2, SEPTIN3, PLCG1, BPNT1, ZFP64, RNF114, ZNF37A, YARS1, GRAMD1C, NKTR, ZBED4, KCNE4, MAP7D1, KLHDC2, GPR135, APH1B, CCDC66, TXNL4B, GID8, GOLGA8B, INCENP, PRKN, GPRASP2, OGFRL1, GIT1, NNAT, CAMK2G, NMRK1, SHCBP1, PPM1A, NSUN7, CYP4V2, GSTM2, PARP3, MND1, ZNF530, AK9, RPL36AL, TFRC, ENPP1, MAPT, C17orf75, DUS2, TAP2, PEG10, RASA1, RNFT2, FMO1, PXYLP1, SYNJ2BP, TUBB6, MIPEP, CEP128, TUBA3E, PIGB, PIP, TMC6, ATP2B1, CDCA7L, POLQ, HPS3, TIGD6, NPC1, CCDC34, PPP4R2, MAFG, DENND1B, ARHGEF7, PDE4A, MTSS2, TUBA3D, ATAD3B, COL21A1, LNP1, ADPRHL1, SCAPER, MOCOS, SRR, SH3RF2, KLHL9, GTF2IRD2, ATP7B, ANP32E, ZNF573, SIAE, BTG2, SH3BP5, SEL1L, TOMM34, RABL2A, HK3, CX3CR1, TSHZ1, CCNG1, TTC39A, CPT1A, KLB, KCTD10, SLIRP, CYP2S1, GRK4, C18orf54, TPST1, APPL1, LCA5L, KCND3, PIGU, KIRREL3, CRIM1, PRMT1, MRI1, CLIP2, PDHB, UBE4B, PHLDA3, FOXP3, RIMS4, CAPN12, CKAP5, CTNNBL1, FRY, CIT, TACC3, ARHGAP30, NUDT7, SUN1, UBE2E3, RADIL, LAPTM4B, ITGA6, KDM2A, CCDC158, FNIP2, TUSC2, MCOLN3, CPEB3, ZNF546, TBC1D9, GANC, SARM1, FCGBP, HSD17B7, RBL1, KDM4C, ZFAT, FOXM1, TMEM268, KCND1, RTKN2, BECN1, ATL1, CCNDBP1, CACHD1, RFWD3, SUV39H2, TTC3, CMC2, SUSD3, MYBL1, TCF7, PPARD, ICE1, LSG1, SLC49A3, PTPRU, OAS3, CTPS1, ULK4, ANLN, THBS4, CSE1L, ZMYM2, KCNQ3, ANO10, TM9SF4, RAD54B, TDRD12, ZNF311, SEC22C, WDR4, MTUS1, PIMREG, TNFAIP3, MTARC2, DPY19L3, DNAJC12, TOP1, DDX27, ANAPC16, TMCO1, CGNL1, PJA2, SLC25A21, CENPW, CST7, GOLGA4, ENTPD5, PIM1, HCAR1, ZFP2, PRELID2, DCAF1, DMAC2L, DEPDC1, PCDHGA1, BCR, LRRC63, GDF9, PLA2G12A, ZNF850, DHRS11, SFXN2, MKI67, CLEC5A, MON1A, ZNF780B, CFAP184, CLDN4, HOMEZ, NDUFAF3, AIF1L, TPX2, ZBTB4, C9orf152, ANKRD10, UHRF1, C15orf40, ZNF141, SLC22A5, POM121, ANKRD42, CTLA4, NEBL, SUMF1, SART3, PIGM, TGIF2, LMNB1, CCL22, SCML2, CABLES2, POLR1D, SUPT6H, CD2, BCL2L12, BTRC, SLC26A4, CCDC159, ATXN3, AQP9, TMEM144, MGST2, MEX3A, CPSF4, ZCWPW2, SP110, ESM1, SLC52A2, PPP1R3B, SYNPO2L, B4GALNT3, DCDC1, RNF135, KIFC1, MCM6, TYRO3, RPL21, GLCE, NUCB2, PCM1, TDRD6, LPGAT1, BORCS7, SNPH, PGR, H2BC13, GGACT, IFT46, SRSF8, ZNF254, FAM110A, COBLL1, ADGRG6, OTUD3, TMEM26, ZNF483, IGFBP2, ERCC5, CLBA1, GOLGA5, SKP2, NAP1L5, CSNK1G1, CCR7, NEK11, DYNC1I2, UNC13B, HOXD8, ABHD10, HHEX, RNPS1, DOK1, MCCC2, LSM1, CCNE1, ASAP2, RCC2, SH3RF1, TMPO, HJURP, GAS2L3, PRKAG2, PKIB, AR, SH3BP1, H2BC14, AOPEP, SLC16A6, GNPDA2, TOM1L2, TMEM25, MYH14, C2CD5, KIF18B, TENT4A, PPFIA3, KIF13B, KIF15, EID2B, F7, EDEM1, CHRD, ZBTB46, GASK1A, CTU1, SEC14L1, RNF180, PTGR2, ANKRD17, ZNF846, FAM161B, RBM5, C1orf56, EBPL, ATP6V1C2, FANK1, FAAH2, IRAK1, NIT1, ARNT2, MIA3, LIG4, TMEM201, ZNF214, ZFP30, STAT1, SPRYD7, RAD51AP1, FCN1, XIRP1, ECI2, MTMR9, RERG, BTBD7, EFCAB6, QSOX2, EHD1, HSD11B1L, ANKAR, MAPK10, E2F3, DRP2, GNMT, PLA2G7, TMTC1, CD40LG, ALG5, FCHO1, ZNF19, CCL8, SS18L1, MELK, PIF1, E2F7, TMEM232, RB1, RTP4, SDCCAG8, PSMD2, ADCY6, YBEY, ZNF383, IDNK, ARSD, LETM2, SYPL1, ZMYND10, E2F8, RSAD2, MTRF1, CIPC, HSBP1L1, SPOCK2, BEND3, GRM2, VWA2, TIMELESS, ZNF433, BARX2, KLF7, PPP4R4, NARF, SLC25A19, SCN8A, GINS4, STK31, CXCL11, STPG2, DDX11, USP40, LRP2, TMEM131L, CASTOR2, ACOT7, KAT6B, SLC6A16, IL2RG, KRABD5, P2RY6, PLEK2, AARS1, KCNH1, CCNA2, IFT74, ADAMTS17, STAT3, TRABD2A, PGPEP1, IL2RA, FANCE, TTC8, CIAPIN1, EXOSC10, RCC1, THTPA, PCCA, PATL2, BCL2, ALDH4A1, KCTD5, EVL, CLASP2, LONRF3, NNT, ESPL1, ADAMTS1, ZFYVE21, UPF3B, SLC7A5, ENY2, TTI2, ZNF253, RABEP1, PTPN1, CDK14, PCP2, TSPYL5, EIF4G1, RUBCN, POFUT1, ADNP, CCDC126, SLC9C1, FAM47E, ALKBH8, PSMD1, BPHL, SPATA24, USB1, ZNF630, PPP6R1, GTF2IRD1, PSMA7, CISH, MLPH, ACADSB, WDR20, FLNB, DBN1, RBM28, TTC22, HEMK1, MAD2L1, PHF7, AGBL4, MORC2, SIAH2, PABPN1, FNDC3A, RFT1, SPICE1, RFX3, TMEM97, SLC24A3, ECT2, PTPRT, PSMD12, EZH2, DDB2, HHAT, FRMD8, HIGD1A, FTCDNL1, HAUS4, UFD1, UBE2I, KREMEN1, ELF4, RBM15, SENP5, CTTN, MIGA1, FOXO3B, NAV3, TRIM58, CDCA2, RGL3, IKZF3, RIMS1, ALS2CL, KCNAB2, PLD4, TICRR, ACP4, USP31, JADE3, JAK3, SLC2A6, ADISSP, IDH3A, FBXL17, RAG1, UBE2O, SLC16A3, DYNC1LI2, ZMAT1, ABCF1, TRAF5, SHROOM3, PTK2, RANBP1, GLUL, IGIP, RNF24, ALPK1, RNF213, ZBTB25, MAP6D1, DSC2, PRPF18, GPR157, BBS4, ABHD13, WWP2, PHF3, LRIG1, PSRC1, IDS, FNTA, RMC1, FAM228B, GNL3L, SRSF4, MSL3, OLFM1, MANSC1, TCEA3, ALDH6A1, LILRA1, NEURL2, LAGE3, CHI3L2, SLFNL1, POLI, STK4, PRDM16, RNASEL, SACK1D, APOL3, TCF3, ZCCHC7, GOLGA8N, HMGB2, NCS1, NUF2, UBE2C, KANSL1L, TFF3, FGD3, SLC39A6, TRMT9B, ZDHHC18, VIPR2, BBOF1, TROAP, IFIT3, NCOA7, RCBTB1, TMEM42, PATL1, DDX39A, CYB561D2, MARS2, SPATA7, KCNK5, LARP4B, SLC39A9, RFX2, SELENOO, RSPH1, ZAP70, LRRC19, ZFYVE1, TFAP2A, ABAT, TPD52L2, INSYN2A, CENPN, ROBO2, TPCN2, GINS1, HPS5, PATJ, ARB2A, CDCP1, NHS, NUP58, SAXO2, WDR31, ZNF619, WNT3, MTMR6, MYBL2, PTPRS, AZGP1, DNAAF4, AP2A1, HMGA1, CES3, PARP16, CHN1, NEIL1, NCAPG2, GRK6, NUP188, ACSL3, USP42, NMB, YAF2, RCOR3, XPA, B3GLCT, KSR1, ANKRD31, IP6K2, RELT, BCL2A1, CARHSP1, KIF22, GPD2, INO80C, EXO1, SKI, CINP, TGM2, ALYREF, RORC, ZNF831, DIXDC1, CNTD1, ZNF783, VGLL3, SOWAHC, CATSPERB, ADRM1, TBC1D12, CYP39A1, NFATC4, NUP205, CDADC1, RGS5, IMPA2, ILRUN, CENPH, EML4, PLCB1, ABHD14A, NSUN6, TRIM52, SPOP, FBXO5, PHF11, CFAP43, AURKB, MAMLD1, ZNRF1, FOXK2, RPH3AL, ITSN1, TTLL3, GLT8D1, PHETA2, RNF6, PSMB2, SCN1B, MCM3, ARL15, BRF2, CLDN1, TMEM65, UBE2S, PCNT, DSN1, WDR6, COL4A5, SLC25A15, ZC3H14, ZNF790, NOXRED1, SLX9, GTPBP4, ZNF429, TPM1, PIGC, ZNF717, TOGARAM1, CSNK2A1, RFC4, ARL16, SEH1L, DLEC1, TPPP3, GCNT2, BBS5, CLHC1, PDSS1, ITPRID2, SORBS2, IZUMO4, WDR48, CGGBP1, KNL1, HEMK2, L3HYPDH, KIF9, DTD1, MCM7, NUP93, CENPI, DMTN, PKIA, RIBC2, DPP4, PCID2, PGS1, TCHP, CDC16, ORC1, NISCH, PFKM, EME1, TK2, CEACAM1, MAGI1, ZNF852, ARIH2, CASP6, EEF1D, OCIAD1, HAS3, NEIL3, CFAP68, ABHD11, ANKRD24, GLRB, GEMIN8, FAM221A, SMTNL1, HEXIM1, SCRN2, PLPP5, DCP1A, PEMT, CD8A, DHRS4, SKA1, COG4, RPS27L, NSUN5, UBE2E2, ZNF721, BRD9, JMJD6, PXK, GPR146, HIC2, MYC, ATRIP, OARD1, PLK1, LARS2, UTP14C, DHFR2, ZWINT, PHEX, CEP152, ADAMTS15, GMPR, MAN2A1, SCAMP1, AUNIP, SUCLA2, RAD51, KHNYN, GATA6, ITPR1, NOD2, SEMA3B, C3orf52, THOC5, PARP14, POLA2, SYNC, SLC5A6, PPP2R5A, AP4S1, CDC45, ZNF18, CDNF, DROSHA, OTUD6B, BTD, MINAR1, AP1M2, NDC80, FBXL2, STIL, SCNN1A, CTCF, CYP20A1, EPHX2, SLC25A20, EML2, NPLOC4, TIGIT, TMCC2, NEK4, DYSF, HESX1, ZNF226, FBXO8, PPRC1, CYB5A, G6PD, SERPINA3, SPACA9, NLRC5, TLCD4, ATP9A, SYNDIG1, FBXO16, SETD2, NUDT4, SPC24, SLC25A46, GALNT5, ASPHD2, TMEM41A, EIF1AD, C19orf67, FBXO42, KLHDC9, ZBTB41, BDH1, CTSC, GSTZ1, CHST10, PSMD7, EIF4E3, SENP1, TFF1, TRRAP, USP4, CDC50B, SACM1L, CEP72, CBX8, CDCA5, NME5, PRKDC, CCT5, DOK2, NR1D2, SH3BGR, MCPH1, LILRA2, ALDH9A1, TP53INP1, REEP1, RAD54L, TECPR2, MYCBPAP, NDRG4, MAPKAPK3, KBTBD6, SDR39U1, MINDY3, NOP56, CENPO, APOL2, LEKR1, MRPS11, MDH1B, IL12RB2, RIPOR2, FHIT, PALS1, NTRK2, P2RX4, MSRA, GAN, HSPA12A, TMEM115, SLC26A5, CTNND2, GASK1B, HSH2D, ZFP14, NAIP, PAN3, PPM1M, PHF1, DELE1, HPDL, TACC1, NTN4, AK8, CARF, NONO, CYP46A1, ACY1, FAM234B, NUP62, GBP1, SMAGP, DUSP4, ZNF620, RSPH3, CLDN3, UTP4, RALGAPA1, ERI3, FAM86B1, FANCC, FMO5, CCDC137, CHD7, UBA5, MTFR1, MPC2, NEK2, SLC35G1, AFG2B, SMC1B, SLC7A2, CREB3L4, ZNF585B, GTF3C1, ZNF382, DNAI4, ANKRD9, TESPA1, GTSE1, E2F2, STAT2, TBL1X, STX8, AHCYL2, SMARCA2, NSD3, DNA2, ANKRD11, KAT6A, ERICH2, HAPLN3, ANKRA2, EPM2AIP1, LTBP1, PTCD1, ZSWIM1, SHQ1, TNFRSF10B, SAPCD2, ADCY2, ZNF442, WDR62, CLMN, KCTD3, ANAPC1, ITPR2, DBF4, DNMT3B, TSHR, SAT2, SPATA18, THEM4, LRGUK, DIP2B, SH3YL1, USP12, TRMO, SLC25A16, NOLC1, CSF2RB, BCDIN3D, TSGA10, OSER1, ZNF225

Column: 13058_2023_1653_MOESM1_ESM.xlsx-Table_S14-Table_S14_Endrocrine_therapy_resistance_gene_mutation_frequencies_in_metastatic_breast_cancer_genomes
Genes (22): AKT3, RB1, FGF3, NRAS, ERBB3, FGFR2, CCNE2, AURKA, HRAS, NF1, EGFR, CCNE1, ARID1A, ESR1, ERBB2, AKT1, PTEN, KRAS, FGFR1, IGF1R, FOXA1, MYC
